Paper: PMC10836680 (part 4 of 5)
Gene lists read by software from the paper's tables and supplementary files (Rummagene). Names were converted to human gene symbols, whatever the organism studied; row order is not kept.

Column: pone.0296511.s005.xlsx-BRCA_vs_SalivaryGland-HugoSymbol
Genes (553): AAGAB ACHE ADAM2 ADRB1 ADRB2 ADRB3 AFP AGR3 AGTR1 AGTR2 AHR AIRE AKAP5 ALCAM ANO2 ANXA1 AP2B1 AP2M1 APH1A APOBR APOE ARC ARRB1 ASTL ASXL2 ATAD2 BCAM BCAR3 BCL10 BECN2 BEX3 BFAR BID BMP10 BMP3 BMPR2 BOK BRS3 BSG BTK C1QBP C5AR2 CA9 CALCR CALR CAPZB CARD9 CASP8 CAV3 CCKBR CCL1 CCL16 CCL19 CCL20 CCL23 CCL25 CCL28 CCL5 CCL8 CCR1 CCR3 CCR4 CCR5 CCR6 CCR7 CCR8 CCRL2 CD180 CD19 CD1A CD1B CD2 CD22 CD276 CD28 CD36 CD37 CD3D CD3E CD3G CD4 CD48 CD6 CD70 CD74 CD80 CD86 CD8A CD8B CDH3 CDON CHMP5 CLDN6 CNIH2 CNIH3 CNIH4 CNOT6 CNOT9 CNPY3 CNR2 CNTFR COMP COPA COPB2 COPG1 COPG2 COPZ1 CR1L CR2 CRYM CSF1R CSN2 CTLA4 CXCL2 CXCL3 CXCL5 CXCL6 CXCL9 CXCR2 CXCR3 CXCR4 CXCR6 DACT2 DAXX DCAF6 DCDC2 DCTN4 DCTN5 DDB1 DEDD DHX58 DLK1 DLL1 DLL3 DOCK3 DRD1 DRD2 DRD5 ECE1 ECE2 EDAR EDN3 EDNRA EFNA1 EFNA2 EFNA3 EFNA4 EFNB3 EFR3A EFR3B ENAH ENPP3 ENY2 EPCAM EPGN EPHA2 EPHA5 EPHA6 EPHA7 EPHA8 EPHB1 EPHB2 EPHB4 ERBB2 ERBB3 ERBB4 ERBIN ESPN EVL F3 FABP4 FADD FAP FBN1 FCAR FCHO1 FCRL1 FCRL3 FCRL4 FCRL5 FEM1B FFAR2 FFAR3 FFAR4 FGF1 FGF10 FGF19 FGF21 FGF23 FGF3 FGF4 FGF5 FGF6 FGF7 FGFR1 FGFR3 FGFR4 FKBP3 FKBP4 FLRT3 FLT3 FOLH1 FOLR1 FPR2 FPR3 FRS2 FSHB FUT3 FXYD5 FZD1 FZD10 FZD2 FZD6 FZD7 FZD8 FZD9 GAB2 GALP GALR1 GDF6 GHSR GIP GIPC3 GIPR GLP1R GLP2R GLRA3 GNA12 GNA13 GNA14 GNA15 GNAI2 GNAI3 GNAT3 GPER1 GPM6A GPNMB GPR17 GPR18 GPR26 GPR31 GPR34 GPR37 GPR39 GPR6 GPR78 GPR84 GPR87 GRAP GRB2 GREB1 GRHL2 GRIA1 GRIA2 GRIA3 GRIA4 GRIK1 GRIK3 GRIK4 GRIP2 GRM1 GRM4 GRM8 GRP GRPR GULP1 HCAR1 HCAR2 HCAR3 HCK HCST HEBP1 HELZ2 HIP1 HMGB2 HMOX1 HPSE HRG HRH3 HRH4 HYOU1 IAPP ICAM1 ICAM3 IFIH1 IFT43 IGF1R IGF2 IGSF1 IL1R2 IL21R IL2RA IL2RB IL2RG ILDR1 IPO4 IPO5 IPO7 IPO9 IRF1 IRF7 IRF9 IRS4 ITGAV ITK ITPR1 KAT6A KCNA2 KCND2 KCNJ6 KCNK2 KCNQ1 KCNQ2 KCNQ3 KCNQ4 KCNT1 KCNT2 KCTD8 KDR KISS1 KLK14 KLRB1 KLRG2 LAIR1 LAMP2 LAMP3 LCK LEP LEPR LGI1 LGR6 LIMS1 LIN7A LINGO1 LPAR6 LRRC15 LTK LY6E LY6H LYNX1 LYPD1 LYPD3 LYPD6 MAGI2 MAL MASP1 MC3R MCHR1 MED1 MED13 MED14 MIB1 MIB2 MRAP2 MS4A1 MS4A7 MSMB MUC1 MUC4 MUC5AC MUSK MYO6 NCOA2 NCOA4 NCOA5 NCOA6 NCOR1 NENF NETO2 NEU1 NEU2 NLRC3 NMBR NMU NMUR1 NMUR2 NOTUM NPFF NPS NPTX1 NPTXR NPW NPY NPY1R NPY5R NR0B1 NR1H4 NR2F6 NR4A1 NR5A2 NRG2 NRG3 NRG4 NRIP1 NRP1 NRP2 NSF NSG1 NTRK2 NUCLEOLIN NXPH1 NXPH2 OLR1 OTOF P2RX1 P2RX2 P2RX6 P2RY1 P2RY6 P2RY8 PAGR1 PAK4 PAQR5 PDYN PEA15 PELP1 PER1 PEX19 PILRB PLA1A PLAC1 PLCL1 PNRC2 PPID PRAME PRLHR PRLR PROK1 PROK2 PTAFR PTK7 PYY QRFPR RAMP1 RAMP3 RAN RAPSN RARA REEP1 REEP2 REEP5 REEP6 RET RHOA RHOC RIC3 RIGI RIPK2 RNF34 RNF41 RNF43 ROBO1 ROBO2 ROBO3 ROR2 RTP1 RTP3 RTP4 RXFP1 RXFP2 RXRG RYR1 RYR2 S1PR2 S1PR3 SAA1 SCRT2 SDC1 SFRP2 SGK3 SHC2 SHC3 SHH SIN3A SKIL SLAMF6 SLC34A2 SLC39A6 SLC44A4 SLIT1 SLITRK6 SMS SNF8 SNTG1 SNTG2 SNX17 SNX27 SNX4 SNX6 SRR SSR1 SSR2 SSR3 SSTR2 STAB1 STAT1 STIP1 STK3 STK4 STRC SURF4 SYNE4 SYT1 SYTL1 TAAR6 TAMALIN TBK1 TBL1X TBL1Y TEC TFRC TLR7 TLR8 TMED2 TMEFF2 TNFSF8 TPBG TRAF2 TRH TRIO TRPC6 TRRAP TSHB TWSG1 TXK UBE3A UCN2 UCN3 UNC5B UNC5C USH1C UVRAG VAMP7 VASP VCAM1 VDR VIP VIPR1 VIPR2 VTA1 WDR35 WFS1 WIPF2 WNT1 WNT2 WNT3 WNT3A WNT5B WNT7B XCL1 XCL2 XIAP XPR1

Column: pone.0296511.s005.xlsx-BRCA_vs_Skin-HugoSymbol
Genes (638): AAGAB ACE ACKR2 ACKR4 ADAM2 ADM2 ADRB1 ADRB2 ADRB3 AFP AGR3 AGTR1 AGTR2 AHRR AIRE AJUBA AKAP5 ALCAM ANO2 ANPEP AP2B1 APH1A APOA1 APOB APOBR APOE ARC ARRB1 ARRB2 ATAD2 AZIN2 B3GALT5 BANK1 BCAM BECN2 BFAR BID BIRC3 BLK BMP10 BMP5 BMPR2 BSG BTK BTLA C5AR1 C5AR2 CA6 CALCA CALCB CALCR CALR CASP8 CAV3 CCKAR CCKBR CCL1 CCL19 CCL20 CCL23 CCL25 CCL27 CCL28 CCL5 CCL8 CCN1 CCN5 CCR1 CCR10 CCR2 CCR4 CCR5 CCR6 CCR7 CCR8 CCRL2 CD180 CD19 CD1A CD1B CD2 CD22 CD24 CD244 CD248 CD27 CD276 CD28 CD33 CD36 CD37 CD38 CD3D CD3E CD3G CD4 CD46 CD48 CD6 CD69 CD74 CD79B CD80 CD86 CD8A CD8B CDH3 CDH6 CEACAM5 CEACAM6 CHMP3 CHMP5 CHST4 CLCN3 CLDN18 CLDN4 CLDN6 CLIC6 CMKLR2 CNIH2 CNIH3 CNOT6 CNPY3 CNR1 CNR2 COPA COPB2 COPE COPG1 COPG2 COPZ1 CORT CR1 CR1L CR2 CREB3 CRHBP CRYM CSF1R CSF3R CSN2 CTLA4 CXCL3 CXCL5 CXCL6 CXCL9 CXCR2 CXCR3 CXCR4 CXCR6 DACT2 DAXX DCAF6 DCDC2 DCTN4 DDR1 DDR2 DHX58 DLG2 DLK1 DLL1 DLL3 DOCK3 DRD1 DRD2 DRD5 DTNA ECE1 ECE2 EDA EDAR EDN3 EDNRA EFNA2 EFNA3 EFNA4 EFNB1 EFR3A EFR3B EGFR EMSY ENAH ENPP3 ENPP4 ENY2 EPCAM EPGN EPHA2 EPHA3 EPHA4 EPHA5 EPHA6 EPHA7 EPHA8 EPHB2 EPHB4 ERBB2 ERBB3 ERBB4 EVL F3 FABP4 FADD FBLN5 FCER2 FCHO1 FCRL1 FCRL2 FCRL3 FCRL4 FCRL5 FFAR1 FFAR2 FFAR3 FFAR4 FGF1 FGF10 FGF19 FGF2 FGF20 FGF21 FGF23 FGF3 FGF4 FGF5 FGF6 FGF7 FGFR3 FGFR4 FKBP3 FKBP4 FKBP5 FLT3 FOLH1 FOLR1 FOLR2 FPR1 FPR3 FRS2 FSHB FSHR FUT3 FZD10 FZD3 FZD4 FZD5 FZD7 FZD8 FZD9 GALP GALR1 GAS6 GDF2 GDF6 GGA2 GHRHR GHSR GIP GIPC3 GLP1R GLRA3 GLRB GNA12 GNA13 GNA14 GNA15 GNAI1 GNAQ GNAT3 GNRHR GPC1 GPC2 GPER1 GPM6A GPR12 GPR17 GPR18 GPR26 GPR31 GPR32 GPR34 GPR37 GPR39 GPR45 GPR55 GPR6 GPR61 GPR84 GPR87 GRAP GRB2 GREB1 GRHL2 GRIA1 GRIA2 GRID2 GRIK1 GRIK3 GRIK4 GRIP2 GRM2 GRM4 GRM7 GRM8 GRP GRPR HCAR1 HCAR2 HCAR3 HCK HCST HEBP1 HELZ2 HIP1 HMGB2 HRG HYOU1 IAPP ICAM1 ICAM3 IFIH1 IFT43 IGF1R IGF2 IGSF1 IL1R1 IL1R2 IL21R IL2RA IL2RB IL2RG IL5RA ILDR1 INSL3 INSL5 INSR IPO4 IPO9 IRF1 IRF7 IRF9 IRS4 ITGAV ITK ITPR1 ITPR2 IVD JAK3 KCNA1 KCND2 KCNJ6 KCNK1 KCNK2 KCNQ1 KCNT1 KCNT2 KCTD8 KDR KISS1 KLK14 KLRB1 KLRD1 KLRF2 KLRG1 KLRG2 LAIR1 LAMP2 LAMP3 LCK LGI1 LGR6 LIMS1 LIN7A LIN7B LINGO1 LMTK3 LPAR1 LPAR2 LPAR4 LRRC15 LRRC4 LY6E LY6H LY75 LY9 LYN LYNX1 LYPD1 LYPD3 LYPD6 MAGI2 MAL MARCO MASP1 MC3R MC4R MCHR1 MED1 MED13 MIB1 MIB2 MOAP1 MS4A1 MS4A7 MSLN MSMB MUC1 MUC16 MUC4 MUC5AC MUSK MYD88 MYO6 MYO7A NCOA2 NCOA4 NCOA5 NCOA7 NENF NET1 NETO2 NEU1 NEU2 NGF NLRC3 NLRP3 NMB NMBR NMU NMUR1 NPFF NPS NPSR1 NPTXR NPW NPY NPY1R NPY2R NPY4R NPY5R NR0B1 NR1H4 NR2E3 NR2F6 NR4A1 NR5A2 NRG2 NRIP1 NRP2 NRROS NSF NSG1 NT5E NTRK1 NTRK2 NXPH1 NXPH2 OLR1 P2RX1 P2RX2 P2RX4 P2RX6 P2RX7 P2RY1 P2RY2 P2RY6 P2RY8 PAGR1 PAK4 PAK5 PAQR8 PAQR9 PATE4 PENK PER1 PEX19 PLA1A PLAC1 PLCB1 PLCB2 PLCE1 PLCG2 PLCL1 PMEL PNOC PNRC2 PODXL PRAME PRLHR PRLR PROK2 PROM1 PSCA PTAFR PTH1R PTH2R PYY QRFPR RAB26 RAB7B RAMP1 RAMP2 RAMP3 RARA RARB RARG RBAK REEP1 REEP4 REEP5 REEP6 RET RFFL RGS1 RGS17 RGS20 RHOC RIC3 RIGI RIPK2 RNF43 ROBO2 ROBO3 ROR1 RORA RSPO1 RSPO4 RTP1 RTP2 RTP3 RTP4 RXFP1 RXFP2 S1PR3 S1PR4 S1PR5 SAA1 SCRT2 SFRP1 SFRP2 SGK3 SHC3 SHH SKIL SLAMF6 SLAMF7 SLC34A2 SLC39A6 SLC44A4 SLIT1 SLIT3 SLITRK6 SMS SNTG1 SNTG2 SNX27 SNX4 SRC SSR1 SSR2 SSR3 SSR4 SSTR2 STAM2 STAT1 STEAP1 STIP1 STK3 STRC STYK1 SYNE4 SYT1 SYTL1 TAAR1 TAAR6 TAMALIN TBK1 TBL1X TEC TEK TGFB2 TLR1 TLR2 TLR3 TLR5 TLR7 TLR8 TLR9 TM4SF1 TMC8 TMED2 TMED9 TMEFF2 TNFRSF17 TNFSF8 TRAF2 TRAF4 TRAF5 TRH TRPC3 TRPC7 TSHB TYRO3 UBE3A UCN2 UCN3 UNC5A UNC5B UNC5C USH1C UTS2B VAMP7 VAMP8 VASP VCAM1 VIPR1 VIPR2 VTA1 WASF3 WDR35 WFS1 WIPF2 WNT16 WNT2 WNT2B WNT3 WNT3A WNT4 WNT5A WNT5B WNT7A WNT9A XCL1 XCL2 XCR1 XIAP XK XPR1

Column: pone.0296511.s005.xlsx-BRCA_vs_SmallIntestine-HugoSymbol
Genes (623): AAGAB ACE ACHE ACKR2 ACVR1 ADAM2 ADAM9 ADCY2 ADM2 ADRB3 AFP AGR3 AGTR1 AHR AIRE AJUBA AKAP5 ALCAM ANPEP ANXA1 ANXA2 AP2B1 AP2M1 AP2S1 APH1A APOA1 APOB APOC3 APOE ASXL2 ATAD1 ATAD2 AZIN2 B3GALT5 BAD BAG3 BANK1 BCAM BCAR3 BECN2 BEX3 BFAR BIRC3 BLK BMP10 BMP3 BMP5 BMPR2 BMX BOK BRS3 BSG BTK BTLA C1QBP C5AR2 CA6 CA9 CABP1 CALCA CALCR CALR CASR CAV3 CCKAR CCKBR CCL1 CCL13 CCL15 CCL16 CCL20 CCL21 CCL23 CCL25 CCL28 CCN5 CCR1 CCR10 CCR5 CCR6 CCR7 CCR8 CCR9 CD163 CD19 CD1A CD1B CD1C CD1D CD209 CD22 CD24 CD244 CD27 CD276 CD36 CD37 CD38 CD4 CD44 CD46 CD5L CD6 CD69 CD79B CD86 CD8B CDH3 CDON CEACAM6 CHMP3 CHST4 CLCN3 CLDN18 CLDN6 CLIC6 CMKLR2 CNIH2 CNIH3 CNIH4 CNOT6 CNR1 CNR2 COMP COPA COPB2 COPE COPG1 COPG2 COPZ1 CR1 CR2 CREB3 CRIPTO CSN2 CTLA4 CXCL2 CXCL3 CXCL6 CXCL9 CXCR4 DAPK2 DAXX DCAF6 DCDC2 DCTN3 DCTN4 DCTN5 DCTN6 DDB1 DDR1 DGKQ DLK1 DLL1 DLL3 DRD2 DRD5 ECE1 ECE2 EDAR EDN3 EDNRA EFNA1 EFNA2 EFNA3 EFNA4 EFNA5 EFNB3 EFR3A EFR3B ENAH ENY2 EPGN EPHA5 EPHA7 EPHA8 EPHB1 EPHB2 EPHB3 EPHB4 ERBB2 ERBB3 ERBB4 EVL F3 FADD FAF1 FAP FBN1 FCAR FCER2 FCRL1 FCRL2 FCRL3 FCRL4 FCRL5 FEM1B FFAR1 FFAR2 FGF1 FGF10 FGF19 FGF21 FGF3 FGF4 FGF5 FGF6 FGF9 FGFR2 FKBP3 FKBP4 FKBP5 FLNA FLRT3 FOLR1 FPR3 FRS2 FSHB FSHR FUT3 FXYD5 FZD1 FZD10 FZD2 FZD3 FZD5 FZD6 FZD7 FZD8 GALP GALR1 GALR2 GHSR GIP GIPR GLP1R GLP2R GLRA3 GLRB GNA11 GNA13 GNA15 GNAI3 GNAQ GNAT3 GPC1 GPC3 GPHA2 GPNMB GPR12 GPR17 GPR18 GPR26 GPR31 GPR35 GPR37 GPR39 GPR52 GPR55 GPR6 GPR61 GPR78 GPR84 GPR87 GPX1 GRAP GRB2 GREB1 GRHL2 GRIA1 GRIA2 GRIA4 GRIK3 GRIK4 GRIK5 GRIP1 GRIP2 GRK5 GRM1 GRM4 GRM5 GRM7 GRM8 GRP GRPR HAP1 HCAR1 HCAR2 HCAR3 HELZ2 HIP1 HMGB2 HRH3 HYOU1 IAPP IFIH1 IGF1R IGF2 IGSF1 IHH IL1R2 IL2RA ILDR1 INSL3 INSL5 IPO4 IPO5 IPO7 IPO9 IRS4 ITGAV ITK ITPR2 IVD JAK3 JAML KCNA2 KCND2 KCNJ6 KCNK1 KCNK2 KCNQ1 KCNQ3 KCNQ4 KCNT1 KCNT2 KCTD8 KDR KLK14 KLRB1 KLRD1 KLRG2 L1CAM LAMP1 LAMP2 LAMP3 LAT LCK LEP LGR5 LGR6 LIMS1 LIMS2 LIN7A LINGO1 LMTK3 LPAR3 LPAR5 LRRC15 LTK LY6E LY6H LY9 LYPD1 LYPD3 LYPD6 MAGI2 MAL MAML3 MASP1 MC3R MC4R MC5R MCHR1 MCHR2 MED1 MED13 MED31 MERTK MET MIB1 MIB2 MMRN1 MS4A1 MS4A7 MSLN MSMB MST1R MUC1 MUC16 MUC4 MUC5AC MUSK MYO6 NCAM1 NCK1 NCOA2 NCOA6 NECTIN4 NENF NET1 NETO2 NEU1 NLRC3 NLRP9 NMB NMBR NMS NMU NMUR1 NOTCH3 NOTUM NPFF NPS NPSR1 NPTX1 NPTXR NPW NPY NPY1R NPY2R NPY4R NPY5R NR0B1 NR0B2 NR1H4 NR2E3 NR4A1 NR5A2 NRBF2 NRG3 NRIP1 NRP1 NSF NTRK2 NUCLEOLIN NXPH1 NXPH2 NXPH4 OLR1 OPHN1 OPN5 OXER1 OXGR1 P2RX1 P2RX2 P2RY1 P2RY4 P2RY6 P2RY8 PAGR1 PAK4 PAK5 PAQR8 PAQR9 PATE4 PDGFC PDYN PEA15 PER1 PEX19 PIDD1 PILRB PLAC1 PLCB1 PLCB2 PLCB3 PLCG2 PLCL1 PNOC PODXL PPARA PRAME PRG4 PRLHR PRLR PROK1 PROK2 PROM1 PROX1 PRR7 PSCA PTH1R PTH2R PTK7 PYY QRFPR RAB7B RACK1 RAMP3 RAN RARA RARB RARG REEP3 REEP5 REPS1 RET RGS2 RGS20 RHOA RHOD RIC3 RIGI RIPK2 RNF41 ROBO1 ROBO2 ROBO3 RSPO2 RSPO3 RSPO4 RTP2 RTP3 RTP4 RXFP1 RXFP2 RXRG RYR1 RYR2 S1PR3 S1PR4 S1PR5 SAA1 SCRT2 SCTR SDC1 SFRP1 SFRP2 SGK2 SGK3 SHB SHH SIN3A SKIL SLAMF6 SLC34A2 SLC39A6 SLC3A2 SLIT1 SLITRK6 SMO SMS SNTG1 SNTG2 SNX27 SNX4 SNX6 SRR SSR1 SSR2 SSR3 SSR4 SSTR2 STAB1 STAB2 STAM2 STAT1 STEAP1 STIP1 STK3 STRN SURF4 SYNE4 SYT1 TAAR1 TAAR5 TAAR6 TAAR9 TACSTD2 TAMALIN TBL1X TBL1Y TFRC TGFB2 TINAG TLR1 TLR5 TLR7 TLR9 TM4SF1 TMC1 TMC8 TMED2 TMED9 TMEFF2 TPBG TRAF2 TRH TRIP6 TRPC3 TRPC4 TRPC7 TRPV1 TSHB TULP3 TWSG1 TXK TYRO3 UBE3A UCN3 UNC5A UNC5B UNC5C USH1C UTS2B VAMP7 VAMP8 VCAM1 VCP VEGFD VIP VIPR1 VTA1 WASHC1 WDR35 WFS1 WIPF2 WIPI1 WNT1 WNT11 WNT16 WNT2 WNT2B WNT3A WNT4 WNT5A WNT7A WNT7B WNT8A XIAP XK XPR1

Column: pone.0296511.s005.xlsx-BRCA_vs_Spleen-HugoSymbol
Genes (779): AAGAB ACE ACHE ACKR1 ACKR2 ACVR1 ADA ADAM2 ADAM9 ADCY2 ADCY6 ADCY9 ADM2 ADRB2 ADRB3 AFP AGR3 AGRP AGTR1 AGTR2 AHR AHRR AIRE AJUBA AKAP5 ALCAM AMHR2 ANPEP ANXA1 ANXA2 AP2A2 AP2B1 AP2M1 APH1A APOA1 APOB APOBR APOC3 ARC ARRB2 ASGR1 ASXL2 ATAD1 ATAD2 AZIN2 B3GALT5 BAD BAG3 BANK1 BCAM BCAR3 BCL10 BECN2 BFAR BIRC3 BLK BMP10 BMP3 BMP5 BMPR2 BMX BOK BRS3 BSG BTK BTLA C1QBP C5AR1 CA6 CA9 CABP1 CALCA CALCR CALR CARD9 CASP4 CASP8 CASR CAV3 CBLN1 CCKAR CCKBR CCL13 CCL14 CCL15 CCL16 CCL19 CCL20 CCL21 CCL23 CCL27 CCL28 CCL8 CCN5 CCR1 CCR10 CCR2 CCR3 CCR6 CCR7 CCR8 CCR9 CCRL2 CD163 CD180 CD19 CD1B CD1C CD1D CD22 CD24 CD244 CD248 CD27 CD276 CD28 CD33 CD37 CD38 CD3D CD3E CD4 CD44 CD46 CD48 CD5L CD6 CD69 CD79B CD80 CD8A CD8B CDH3 CDH6 CDON CEACAM5 CEACAM6 CFLAR CHMP3 CHMP5 CHST4 CIB2 CLCN3 CLDN4 CLDN6 CLIC6 CMKLR2 CNIH2 CNIH3 CNIH4 CNOT6 CNR2 CNTFR COMP COPA COPB2 COPG1 COPG2 COPZ1 CR1 CR1L CR2 CREB3 CRHBP CRIPTO CRK CRY1 CRYM CSF1R CSF3R CSN2 CXCL3 CXCL6 CXCL9 CXCR1 CXCR2 CXCR4 CXCR6 DACT2 DAPK1 DCAF6 DCDC2 DCTN1 DCTN4 DCTN5 DCTN6 DDB1 DDR1 DDR2 DLG1 DLG4 DLK1 DLL1 DLL3 DRD1 DRD2 DRD3 DRD5 DTNA ECE1 ECE2 EDAR EDF1 EDN2 EDNRA EFNA1 EFNA2 EFNA3 EFNA4 EFNA5 EFNB2 EFNB3 EFR3A EGFR ENAH ENG ENPP3 ENY2 EPCAM EPGN EPHA3 EPHA4 EPHA5 EPHA6 EPHA7 EPHA8 EPHB1 EPHB2 EPHB3 EPOR EPS8 ERBB2 ERBB3 ERBB4 ERBIN ESPN F3 FABP4 FADD FAF1 FAP FBLN5 FBN1 FCAR FCER2 FCHO1 FCRL1 FCRL2 FCRL3 FCRL4 FCRL5 FEM1B FES FFAR1 FFAR2 FFAR3 FFAR4 FGF1 FGF10 FGF19 FGF2 FGF20 FGF21 FGF23 FGF3 FGF4 FGF5 FGF6 FGF7 FGF9 FGFR1 FGFR2 FGFR3 FGR FKBP3 FKBP4 FKBP5 FLRT3 FOLH1 FOLR1 FPR1 FPR2 FPR3 FRS2 FSHB FSHR FUT3 FYN FZD1 FZD10 FZD2 FZD3 FZD6 FZD7 FZD9 GAB1 GALR1 GDF2 GDF6 GGA3 GHRHR GHRL GHSR GIP GLP1R GLP2R GLRA2 GLRA3 GLRB GNA13 GNAI3 GNAQ GNAT3 GPC1 GPC3 GPHA2 GPNMB GPR12 GPR17 GPR18 GPR26 GPR3 GPR31 GPR35 GPR37 GPR39 GPR55 GPR6 GPR61 GPR78 GPR87 GRAP GREB1 GRHL2 GRIA1 GRIA2 GRIA3 GRIA4 GRID1 GRID2 GRIK1 GRIK2 GRIK3 GRIP1 GRIP2 GRK4 GRK5 GRK6 GRM2 GRM4 GRM5 GRM7 GRM8 GRP GRPR GSAP GULP1 HAP1 HCAR1 HCAR2 HCAR3 HCK HCST HEBP1 HIP1 HMOX1 HOOK3 HPSE HRG HRH1 HRH2 HRH3 HRH4 HYOU1 IAPP ICAM3 IFIH1 IFT43 IGF1R IGF2 IGSF1 IHH IL17C IL1B IL1R2 IL2RA IL2RB IL2RG IL33 IL4 IL5RA ILDR1 INSL3 IPO4 IPO5 IPO7 IPO9 IRS4 ITCH ITGAV ITK ITPR1 ITPR2 JAK3 JAML KAT2A KAT6A KCNA1 KCND2 KCNJ6 KCNK1 KCNK2 KCNQ2 KCNQ3 KCNQ4 KCNT1 KCP KCTD8 KDR KISS1 KIT KLK14 KLRB1 KLRD1 KLRF1 KLRG1 KLRG2 KNG1 LAIR1 LAMP1 LAMP2 LAMP3 LAT LCK LDLR LEP LEPR LGI1 LGR4 LGR5 LIME1 LIMS1 LIMS2 LIN7C LINGO1 LIPI LMTK3 LPAR2 LPAR3 LPAR4 LPAR5 LRRC15 LRRC4 LRRK2 LTK LY6E LY6H LY9 LYN LYPD1 LYPD3 LYPD6 MAGI2 MAL MAML3 MARCO MC3R MC4R MC5R MCHR1 MED1 MED13 MED14 MERTK MET MIB1 MIB2 MMRN1 MRAP MRAP2 MS4A1 MS4A3 MS4A7 MSLN MSMB MSRB3 MST1R MT1A MUC1 MUC16 MUC4 MUC5AC MYH14 MYO6 MYO7A NCK1 NCOA2 NCOA6 NCOA7 NCOR1 NECTIN4 NENF NET1 NEU1 NGF NLRC3 NLRP3 NLRP9 NMB NMBR NMS NMU NMUR1 NMUR2 NOS3 NOTCH3 NOTUM NPB NPFF NPS NPSR1 NPTN NPTXR NPW NPY NPY1R NPY2R NPY4R NR0B1 NR0B2 NR1H4 NR2E3 NR2F6 NR4A1 NR4A2 NR5A2 NRG1 NRG3 NRG4 NRIP1 NRIP2 NRP2 NRROS NSF NSG1 NTRK2 NUCLEOLIN NXPH1 NXPH2 NXPH4 OLR1 OPHN1 OXER1 OXGR1 P2RX1 P2RX2 P2RX6 P2RY1 P2RY2 P2RY4 P2RY6 P2RY8 PAGR1 PAK4 PAK5 PAQR5 PAQR9 PATE4 PDGFC PDYN PEA15 PENK PER1 PER2 PER3 PEX19 PEX5 PIDD1 PILRA PILRB PLA1A PLAC1 PLCB1 PLCB2 PLCG2 PLCL1 PLIN3 PMEL PNOC PODXL PRAME PRG4 PRLHR PRLR PROK2 PROM1 PROX1 PSCA PTH1R PTH2R PTK7 PVR PYY QRFPR RAB21 RAB26 RAB7B RACK1 RAMP1 RAMP3 RAN RARA RARG REEP1 REEP2 REEP3 REEP5 REEP6 RELN RET RGMB RGS2 RGS20 RHOC RHOD RIC3 RIGI RIPK2 RNF43 ROBO1 ROBO2 ROBO3 ROBO4 ROR1 ROR2 RSPO1 RSPO2 RSPO3 RSPO4 RTP1 RTP2 RTP3 RXFP2 RYR1 RYR2 S1PR1 S1PR2 S1PR3 S1PR4 S1PR5 SAA1 SCRT2 SCTR SDC1 SFRP1 SFRP2 SGK3 SHB SHC2 SHC3 SHH SIN3A SKIL SLAMF6 SLAMF7 SLC34A2 SLC39A6 SLC3A2 SLC44A4 SLIT1 SLIT3 SLITRK6 SMO SMS SNTA1 SNTG1 SNTG2 SNX13 SNX4 SRR SSR1 SSR2 SSR3 STAB1 STAB2 STAM2 STAT1 STEAP1 STIP1 STK3 STRN STX17 STYK1 SURF4 SYNE4 SYT1 SYTL1 TAAR1 TAAR2 TAAR5 TAAR6 TAAR8 TAAR9 TACSTD2 TAMALIN TARM1 TBL1X TBL1Y TFRC TGFB2 TLR2 TLR3 TLR4 TLR7 TLR8 TLR9 TM4SF1 TMC1 TMC8 TMED2 TMED9 TNFRSF17 TNFSF8 TNPO1 TPBG TRAF4 TRH TRIP6 TRPC4 TRPC7 TSHB TSHR TUB TULP3 TWSG1 TXK UBE3A UCN3 UFL1 UFSP2 UNC5A UNC5B USH1C UTS2 UTS2B VAMP7 VAMP8 VCAM1 VDR VEGFC VIP VIPR2 VPS4B VTA1 WASF1 WASHC1 WDR35 WHRN WIPF2 WIPI1 WNT1 WNT11 WNT16 WNT2 WNT3 WNT3A WNT4 WNT5A WNT6 WNT7A WNT7B WNT9A WNT9B XCL1 XCL2 XCR1 XIAP XK XPR1

Column: pone.0296511.s005.xlsx-BRCA_vs_Stomach-HugoSymbol
Genes (613): AAGAB ACE ACKR2 ACVR1 ADA ADAM2 ADRB3 AFP AGR3 AGTR1 AGTR2 AHR AIRE AJUBA AKAP5 ALCAM AMHR2 ANPEP ANXA1 ANXA2 AP2B1 AP2M1 AP2S1 APH1A APH1B APOA1 APOBR APOE ARC ASXL2 ATAD1 ATAD2 AZIN2 B3GALT5 BCAM BCAR3 BECN2 BEX3 BFAR BID BMP10 BMP3 BMPR2 BTK BTLA C1QBP C5AR2 CA6 CA9 CABP1 CALCR CALR CARD9 CASR CAV3 CCKAR CCKBR CCL1 CCL16 CCL19 CCL23 CCL25 CCL28 CCL5 CCL8 CCN5 CCR1 CCR10 CCR2 CCR3 CCR4 CCR5 CCR6 CCR7 CCR8 CCR9 CD180 CD1A CD1B CD1C CD2 CD22 CD24 CD276 CD28 CD36 CD3D CD3E CD3G CD4 CD44 CD48 CD70 CD74 CD79B CD80 CD86 CDH3 CEACAM5 CEACAM6 CHMP5 CHST4 CIB2 CLCN3 CLDN18 CLDN4 CLDN6 CLIC6 CMKLR2 CNIH2 CNIH3 CNIH4 CNOT6 CNOT9 CNPY3 CNR1 CNR2 COMP COPA COPB2 COPG1 COPG2 COPZ1 CR1L CR2 CRIPTO CRYM CSN2 CSPG4 CTLA4 CXCL2 CXCL3 CXCL5 CXCL9 CXCR3 CXCR4 DAB2 DAPK1 DAXX DCDC2 DCTN4 DCTN5 DDB1 DDR1 DLK1 DLL1 DLL3 DOCK3 DRD2 ECE1 ECE2 EDA EDAR EDN2 EDN3 EDNRA EFNA1 EFNA2 EFNA3 EFNA4 EFNA5 EFNB3 EFR3A EFR3B ENAH ENPP3 ENY2 EPCAM EPGN EPHA2 EPHA5 EPHA7 EPHA8 EPHB1 EPHB2 EPHB4 EPOR ERBB2 ERBB3 ERBB4 ERBIN ESPN EVL F3 FABP4 FADD FAP FBN1 FCAR FCER2 FCHO1 FCRL3 FCRL4 FEM1B FFAR1 FFAR2 FFAR4 FGF1 FGF10 FGF19 FGF20 FGF21 FGF23 FGF3 FGF4 FGF6 FGFR2 FKBP3 FKBP4 FKBP5 FLNA FLT3 FOLH1 FPR3 FRS2 FSHB FSHR FXYD5 FZD1 FZD10 FZD2 FZD5 FZD6 FZD7 FZD9 GAB2 GALR1 GALR2 GHRL GHSR GIP GIPR GLP2R GLRA2 GLRA3 GLRB GNA13 GNA15 GNAI2 GNAI3 GNAT3 GPC2 GPER1 GPHA2 GPHB5 GPM6A GPNMB GPR12 GPR17 GPR18 GPR26 GPR31 GPR34 GPR35 GPR37 GPR52 GPR6 GPR78 GPR84 GPR87 GPX1 GRAP GRB2 GREB1 GRHL2 GRIA1 GRIA2 GRIA4 GRIK1 GRIK3 GRIK4 GRIK5 GRIP1 GRIP2 GRK5 GRM1 GRM4 GRM7 GRM8 GRPR GULP1 HCAR1 HCAR2 HCAR3 HCK HCST HEBP1 HIP1 HMGB2 HMOX1 HPSE HRG HRH1 HRH2 IAPP ICAM1 ICAM3 IFIH1 IGF1R IGF2 IGSF1 IHH IL1B IL1R2 IL21R IL23A IL2RA IL2RB IL2RG IL33 ILDR1 INSL3 INSL5 IPO4 IPO7 IPO9 IRF7 IRS4 ITCH ITGAV ITPR1 ITPR2 KAT6A KCNA1 KCNA2 KCND2 KCNQ1 KCNQ3 KCNQ4 KCNT1 KCNT2 KCP KCTD8 KLK14 KLRF2 KLRG2 L1CAM LAIR1 LAMP1 LAMP2 LAMP3 LEP LEPR LGI1 LGR6 LIFR LIMS1 LIMS2 LIN7A LINGO1 LMTK3 LPAR3 LPAR6 LRRC15 LTK LY6E LY6H LY75 LYN LYPD3 LYPD6 MAGI2 MAL MAML2 MASP1 MC3R MC5R MCHR1 MED1 MED13 MED14 MERTK MET MIB1 MIB2 MRAP MRAP2 MS4A1 MS4A7 MSLN MST1R MUC16 MUC4 MUC5AC MUSK MYO6 NCAM1 NCK1 NCOA2 NCOA4 NCOA5 NCOA6 NECTIN4 NENF NET1 NETO2 NEU1 NLRP3 NLRP9 NMB NMS NMU NMUR2 NOTCH3 NPAS2 NPFF NPSR1 NPTXR NPW NPY NPY1R NPY2R NPY4R NPY5R NR0B1 NR0B2 NR1H4 NR4A1 NR5A2 NRBF2 NRG1 NRG3 NRG4 NRIP1 NRP1 NRROS NSF NTRK1 NTRK2 NUCLEOLIN NXPH1 NXPH2 NXPH4 OLR1 OPN5 OXGR1 P2RX1 P2RX7 P2RY2 P2RY6 PAGR1 PAK4 PAQR8 PATE4 PDGFC PDYN PEA15 PENK PER1 PEX19 PIDD1 PILRB PLAC1 PLCE1 PLCG2 PLIN3 PMEL PODXL PRAME PRG4 PRLHR PRLR PROK1 PROK2 PROM1 PRR7 PSCA PTAFR PTH1R PTH2R PTK7 PYY QRFPR RACK1 RAMP2 RAMP3 RAN RARA RARG REEP3 REEP5 REEP6 RET RGMB RGS1 RGS2 RGS20 RHOA RHOC RHOD RIC3 RIGI RIPK2 RNF43 ROBO1 ROBO2 ROBO3 ROR1 RSPO2 RSPO3 RSPO4 RTP1 RTP2 RTP3 RTP4 RXRG RYR1 RYR2 S1PR5 SAA1 SCRT2 SCTR SDC1 SFRP1 SFRP2 SGK2 SGK3 SHB SHC2 SHH SIN3A SKIL SLAMF7 SLC34A2 SLC39A6 SLC3A2 SLIT1 SLITRK6 SMO SMS SNTG1 SNX27 SNX4 SOCS3 SRR SSR1 SSR2 SSR3 SSTR2 STAB1 STAT1 STIP1 STK3 STK4 STRN SYNE4 SYT1 SYTL1 TAAR1 TAAR2 TAAR6 TAAR8 TAAR9 TACSTD2 TAMALIN TBL1X TBL1Y TFRC TGFB2 TLR1 TLR3 TLR4 TLR5 TLR7 TLR8 TM4SF1 TMC1 TMED2 TMED9 TMEFF2 TNFSF8 TPBG TRAF2 TRH TRPC4 TRRAP TSHB TWSG1 UBE3A UCN2 UCN3 UNC5A UNC5B UNC5C USH1C VAMP7 VAMP8 VCAM1 VCP VDR VEGFC VEGFD VIP VIPR2 VPS4B VTA1 WDR35 WIPF2 WNT1 WNT11 WNT16 WNT2 WNT3 WNT3A WNT5A WNT7A WNT7B XCL1 XCL2 XCR1 XIAP XK XPR1

Column: pone.0296511.s005.xlsx-BRCA_vs_Testis-HugoSymbol
Genes (734): AAGAB ACE ACHE ACKR1 ACTN4 ACVR1 ADAM2 ADAM9 ADCY6 ADCY9 ADM2 ADRB2 AFP AGR3 AGRP AGTR1 AGTR2 AHR AHRR AIRE AKAP5 ALCAM AMHR2 ANO2 ANPEP ANXA1 ANXA2 AP2A1 AP2M1 AP2S1 APH1A APH1B APOA1 APOBR APOE ARC ARRB1 ARRB2 ASGR1 AZIN2 B3GALT5 BAG3 BCAM BCAR3 BCL10 BFAR BID BIRC3 BLK BMP10 BMP3 BMP5 BMPR2 BMX BOK BRD8 BRS3 BTK BTLA C1QBP C5AR1 C5AR2 CA6 CABP1 CALCB CALR CASP4 CASP8 CASR CBLN1 CCKAR CCL1 CCL13 CCL15 CCL19 CCL21 CCL25 CCL27 CCL28 CCL5 CCL8 CCN1 CCR1 CCR10 CCR2 CCR3 CCR5 CCR7 CCR8 CCR9 CCRL2 CD180 CD19 CD1A CD1B CD1C CD1D CD2 CD24 CD244 CD248 CD27 CD276 CD28 CD33 CD36 CD38 CD3D CD3E CD3G CD4 CD44 CD46 CD48 CD5L CD6 CD69 CD70 CD74 CD79B CD80 CD86 CD8A CD8B CDH3 CDH6 CDON CEACAM5 CEACAM6 CGB3 CHMP3 CHMP6 CHST4 CIB2 CLDN18 CLDN4 CLDN6 CLIC6 CNIH4 COMP COPA COPB2 COPG1 COPZ1 CORT CPEB3 CR1 CR1L CR2 CRHBP CRIPTO CRY1 CRY2 CSF1 CSF1R CSF3R CSN2 CSPG4 CXCL2 CXCL5 CXCL9 CXCR2 CXCR3 CXCR4 CXCR5 CXCR6 DAB2 DACT2 DAPK2 DCTN4 DCTN6 DDR1 DDR2 DDX54 DHH DLG1 DLG2 DLG4 DLK1 DLL3 DLL4 DOCK3 DRD1 DRD3 DRD4 DRD5 ECE1 EDF1 EDN1 EDN2 EDNRA EFNA1 EFNA2 EFNA3 EFNA4 EFNA5 EFNB2 EFR3A EGFR ENAH ENY2 EPCAM EPHA2 EPHA3 EPHA4 EPHA5 EPHA6 EPHA8 EPHB1 EPHB3 EPHB4 ERBB2 ERBB3 ERBB4 ERBIN ESPN EVL EYA4 F3 FABP4 FADD FAP FBN1 FCER2 FCRL1 FCRL2 FCRL3 FCRL4 FCRL5 FFAR1 FFAR2 FFAR4 FGF1 FGF10 FGF5 FGF6 FGF7 FGF8 FGF9 FGFR1 FGFR2 FKBP4 FLNA FLRT3 FOLH1 FOLR1 FOLR2 FPR1 FPR2 FPR3 FRS2 FRS3 FSHB FSHR FXYD5 FZD1 FZD10 FZD2 FZD4 FZD5 FZD6 FZD7 FZD8 FZD9 GAB1 GAB2 GALP GALR1 GALR2 GALR3 GDF2 GDF6 GGA1 GHRHR GHSR GIP GIPC3 GIPR GLP2R GLRA1 GLRA3 GLRB GNA13 GNA15 GNAI2 GNAI3 GNAQ GNAT3 GPC2 GPC3 GPER1 GPHA2 GPHB5 GPM6A GPNMB GPR12 GPR17 GPR18 GPR26 GPR3 GPR32 GPR34 GPR35 GPR37 GPR4 GPR45 GPR55 GPR61 GPR63 GPR78 GPR84 GPSM1 GPX1 GRB2 GRHL2 GRIA2 GRIA4 GRID1 GRID2 GRIK2 GRIK3 GRIK5 GRIP2 GRK4 GRM1 GRM2 GRM3 GRM5 GRM6 GRM7 GRM8 GRP GRPR GSAP GULP1 HAP1 HCAR1 HCAR3 HCK HCST HEBP1 HELZ2 HMGB1 HMOX1 HOOK3 HPSE HRG HRH1 HRH2 HRH3 HRH4 ICAM1 IFIH1 IGF1R IGF2 IHH IL17C IL1B IL1R2 IL23A IL2RA IL2RB IL2RG IL3 IL33 IL4 IL5RA ILDR1 INSL3 INSL5 INSR IPO5 IPO7 IPO9 IRF1 IRF7 IRF9 IRS4 ITGAV ITPR1 ITPR2 JAG1 JAML KAT2A KAT6A KCNA1 KCNA2 KCND2 KCNJ6 KCNK1 KCNK2 KCNQ1 KCNQ2 KCNQ3 KCNT1 KCNT2 KCTD8 KDR KISS1 KIT KLK14 KLRB1 KLRD1 KLRG2 KNG1 L1CAM LAIR1 LAMP1 LAMP2 LCK LDLR LEP LEPR LGR5 LIME1 LIMS1 LIN7B LIN7C LINGO1 LMTK3 LPAR2 LPAR3 LRP1 LRRC15 LRRC4 LTK LY6E LY6H LY75 LY9 LYN LYPD3 MAML2 MARCO MC1R MC3R MC5R MCHR1 MCHR2 MED1 MED14 MERTK MET MIB1 MIB2 MOAP1 MRAP2 MS4A1 MS4A3 MS4A7 MSLN MSMB MSRB3 MUC1 MUC16 MUC4 MUC5AC MUSK MYD88 MYH14 MYO6 MYO7A NCAM1 NCOA4 NCOA7 NECTIN4 NENF NET1 NEU1 NEU2 NLRP3 NLRP9 NMBR NMS NMUR1 NMUR2 NOS3 NOTCH3 NOTUM NPFF NPSR1 NPTXR NPY1R NR0B1 NR0B2 NR1H4 NR2C1 NR2F6 NR5A2 NRG2 NRG3 NRG4 NRIP1 NRP1 NRP2 NRROS NSG1 NTRK1 NTRK2 NUCLEOLIN NXPH1 NXPH4 OLR1 OPHN1 OPN5 OSMR OTOF OXGR1 P2RX1 P2RX2 P2RX4 P2RX6 P2RY2 P2RY4 P2RY6 P2RY8 PAQR5 PAQR7 PAQR9 PATE4 PDGFC PDYN PENK PER1 PEX19 PEX5 PHB2 PIAS2 PICK1 PIDD1 PILRA PILRB PLCB1 PLCG2 PLCL1 PNRC2 PODXL PPARA PRAME PRLHR PRLR PROK1 PROK2 PROM1 PROX1 PSCA PTAFR PTH1R PTK7 RAB21 RAB26 RAB7B RACK1 RAMP1 RAMP2 RAMP3 RARA RARB RARG RBAK REEP1 REEP3 REEP5 REEP6 RET RGS1 RGS17 RHOA RHOC RHOD RIC3 RIGI RIPK1 RIPK2 RNF43 ROBO2 ROBO3 ROBO4 ROR1 RORA RSPO1 RSPO2 RSPO4 RTP1 RTP2 RTP3 RTP4 RXFP1 RXFP2 RXRG RYR1 RYR2 S1PR1 S1PR2 S1PR3 S1PR4 SAA1 SCRT2 SCTR SDC1 SFRP1 SFRP2 SGK3 SH2B1 SHB SHC1 SHC2 SHC3 SKIL SLAMF6 SLAMF7 SLC34A2 SLC39A6 SLC3A2 SLC44A4 SLIT2 SLIT3 SLITRK6 SMS SNTG1 SNTG2 SNX2 SNX27 SNX4 SOCS3 SP100 SSR1 SSR2 SSR3 SSR4 SSTR2 STAB2 STAT1 STEAP1 STK4 STRC STRN STRN4 STYK1 SURF4 SYNE4 SYT1 SYTL1 TAAR1 TAAR2 TAAR5 TAAR6 TAAR8 TAAR9 TACSTD2 TARM1 TBL1Y TBP TEC TECTA TEK TFRC TGFA TGFB1 TGFB2 TINAG TLR1 TLR2 TLR4 TLR5 TLR7 TLR8 TM4SF1 TMC1 TMC8 TMED2 TMED9 TMEFF2 TMIE TNFRSF8 TNFSF8 TPBG TRADD TRAF4 TRH TRIP6 TRPC1 TRPC3 TRPC6 TRPC7 TSHB TUB TWSG1 TXK TYRO3 UCN2 UCN3 UFL1 UNC5A UNC5B UTS2B UVRAG VAMP7 VAMP8 VASP VCAM1 VCP VDR VEGFA VEGFC VIP VIPR1 VPS36 VPS4B VTA1 WASF1 WASF3 WASHC1 WHRN WIPF2 WIPI1 WNT1 WNT11 WNT2 WNT2B WNT4 WNT5A WNT5B WNT6 WNT7A WNT7B WNT8A WNT8B WNT9A WNT9B XCL1 XCL2 XCR1 XIAP

Column: pone.0296511.s005.xlsx-BRCA_vs_Thyroid-HugoSymbol
Genes (681): AAGAB ACTN4 ADAM2 ADAM9 ADCY2 ADRB3 ADRM1 AFP AGR3 AGTR1 AGTR2 AHR AIRE AKAP5 ALCAM ANPEP ANXA2 AP2B1 AP2M1 AP2S1 APH1A APOB APOBR APOC3 APOE ARC ARRB1 ARRB2 ASGR1 ASTL ASXL2 ATAD1 ATAD2 B3GALT5 BAG3 BANK1 BCAR3 BCL10 BECN2 BFAR BID BIRC2 BIRC3 BMP10 BMP3 BMPR2 BOK BSG BTK BTLA C1QBP C5AR1 C5AR2 CA6 CA9 CABP1 CALCA CALCB CALCR CAPZB CARD9 CASP8 CASR CAV3 CBLN1 CCKAR CCKBR CCL1 CCL13 CCL14 CCL15 CCL16 CCL20 CCL21 CCL23 CCL25 CCL5 CCL8 CCN5 CCR1 CCR10 CCR2 CCR3 CCR4 CCR5 CCR6 CCR7 CCR8 CCRL2 CD180 CD1A CD1B CD1C CD2 CD24 CD276 CD28 CD37 CD3D CD3E CD3G CD4 CD44 CD46 CD48 CD6 CD70 CD74 CD79B CD80 CD86 CD8A CD8B CD99 CDH3 CEACAM5 CEACAM6 CFLAR CGB3 CHMP3 CHMP5 CHST4 CLCN3 CLDN18 CLDN4 CLDN6 CLIC6 CMKLR2 CNIH2 CNIH3 CNIH4 CNOT1 CNOT6 CNOT9 CNPY3 CNR1 COMP COPA COPB2 COPG1 COPG2 COPZ1 CR1L CR2 CREB3 CRHBP CRIPTO CRYM CSF1R CSN2 CXCL5 CXCL6 CXCL9 CXCR3 CXCR4 CXCR6 DAPK2 DAXX DCAF6 DCTN4 DCTN5 DDB1 DDR1 DHX58 DLG2 DLK1 DLL1 DLL3 DLL4 DOCK3 DRD1 DRD2 DRD4 DRD5 ECE2 EDA EDAR EDN1 EDN2 EDN3 EDNRA EDNRB EFNA2 EFNA3 EFNA4 EFNA5 EFNB3 EFR3A ENAH ENG ENPP3 ENY2 EPGN EPHA3 EPHA5 EPHA7 EPHA8 EPHB3 EPHB4 EPOR ERBB2 ERBB3 ERBB4 ERBIN ESPN EVL EYA4 F3 FADD FAF1 FAP FBN1 FCAR FCHO1 FCRL4 FEM1B FES FFAR1 FFAR2 FFAR3 FFAR4 FGF1 FGF10 FGF19 FGF21 FGF3 FGF4 FGF5 FGF6 FGF7 FGF8 FGFR1 FGFR3 FGFR4 FKBP3 FKBP4 FLT3 FOLH1 FOLR2 FPR3 FRS2 FSHB FSHR FUT3 FXYD5 FZD2 FZD5 FZD6 FZD7 FZD9 GAB1 GAB2 GALP GALR1 GALR2 GHSR GIP GLP1R GLRA2 GLRA3 GLRB GNA12 GNA13 GNA14 GNA15 GNAI3 GNAT3 GPC1 GPC2 GPNMB GPR12 GPR17 GPR18 GPR26 GPR3 GPR31 GPR32 GPR34 GPR37 GPR39 GPR4 GPR45 GPR55 GPR6 GPR61 GPR84 GPR87 GPX1 GRB2 GREB1 GRHL2 GRIA1 GRIA2 GRIA3 GRIA4 GRID1 GRID2 GRIK1 GRIK2 GRIK3 GRIK5 GRIP2 GRK5 GRK6 GRM1 GRM3 GRM4 GRM6 GRP GRPR GSAP HAP1 HCAR1 HCAR2 HCAR3 HCK HCST HEBP1 HELZ2 HGF HIP1 HMGB2 HMOX1 HOOK3 HPSE HRH1 HRH3 IAPP ICAM3 IFIH1 IGF1R IGF2 IGSF1 IHH IL1B IL21R IL23A IL2RA IL2RB IL2RG IL4 ILDR1 IPO4 IPO5 IPO7 IPO9 IRF1 IRS4 ITCH ITGAV ITPR2 ITPR3 IVD KAT2A KAT6A KCNA1 KCNA2 KCND2 KCNJ6 KCNK1 KCNQ1 KCNQ3 KCNT1 KCNT2 KCP KCTD8 KDR KISS1 KLK14 KLRB1 KLRF2 LAIR1 LAMP1 LAMP2 LAMP3 LAT LCK LDLR LEP LGI1 LGR5 LIFR LIME1 LIMS1 LIMS2 LINGO1 LIPI LPAR3 LPAR4 LPAR5 LRRC15 LRRC4 LTK LY6E LYPD1 LYPD3 LYPD6 MAL MAML3 MARCO MASP1 MC1R MC3R MC4R MCHR1 MCHR2 MED1 MED13 MIB1 MIB2 MMRN1 MRAP MRAP2 MS4A3 MS4A7 MSLN MSMB MST1R MT1A MUC1 MUC16 MUC4 MUC5AC MUSK MYD88 MYO6 NCAM1 NCOA2 NCOA4 NCOA5 NCOA6 NECTIN4 NENF NET1 NETO2 NEU1 NGF NLRP3 NLRP9 NMBR NMU NMUR2 NOTUM NPB NPFF NPS NPSR1 NPTN NPTX1 NPTXR NPW NPY NPY1R NPY2R NPY4R NPY5R NR0B1 NR1H4 NR2C1 NR2F6 NR4A1 NRBF2 NRG3 NRIP1 NRIP2 NRROS NSF NSG1 NTRK2 NUCLEOLIN NXPH1 NXPH2 NXPH4 OLR1 OXGR1 P2RX2 P2RX4 P2RX6 P2RX7 P2RY8 PAGR1 PAK4 PAK5 PAQR5 PAQR7 PDGFC PEA15 PENK PER1 PEX19 PHB2 PIDD1 PILRB PLAC1 PLCB1 PLCE1 PLIN3 PMEL PNOC PPID PRAME PREX2 PRG4 PRLHR PRLR PROK1 PROK2 PROM1 PROX1 PRR7 PSCA PTAFR PTH1R PTH2R PTK7 PYY RAB26 RACK1 RAMP1 RAN RARA REEP1 REEP2 REEP3 REEP6 RELN RET RGS1 RGS17 RGS2 RHOA RHOC RHOD RIC3 RIGI RIPK2 RNF34 RNF43 ROBO1 ROBO2 ROBO3 ROBO4 ROR1 RSPO1 RSPO4 RTP1 RTP2 RTP4 RXFP1 RXFP2 RYR1 RYR2 S1PR1 S1PR2 S1PR3 S1PR5 SAA1 SCRT2 SCTR SDC1 SFRP1 SFRP2 SGK3 SH2B1 SHB SHC2 SHH SKIL SLAMF6 SLAMF7 SLC39A6 SLC44A4 SLIT1 SLITRK6 SMS SNTA1 SNTB1 SNTG1 SNTG2 SNX27 SNX6 SRC SRR SSR1 SSR2 SSR3 SSR4 SSTR2 STAB1 STAB2 STAM2 STAT1 STEAP1 STIP1 STK3 STK4 STRN STYK1 SURF4 SYT1 TAAR1 TAAR6 TACSTD2 TAMALIN TBK1 TBL1Y TECTA TFRC TGFB2 TLR1 TLR2 TLR3 TLR5 TLR7 TLR8 TM4SF1 TMC1 TMED2 TMED9 TMEFF2 TMIE TNFRSF17 TNFRSF8 TNFSF8 TPBG TRAF4 TRAF5 TRH TRIO TRPC1 TRPC4 TRPC5 TRPC6 TRPC7 TSHB TSHR TUB TWSG1 TXK TYRO3 UBE3A UCN2 UCN3 UNC5A UNC5B UVRAG VAMP7 VAMP8 VASP VCAM1 VCP VDR VEGFA VEGFC VIP VIPR2 VPS4B VTA1 WASF3 WASHC1 WDR19 WIPF2 WIPI1 WNT1 WNT11 WNT2 WNT3 WNT3A WNT4 WNT5A WNT5B WNT7A WNT7B WNT8B WNT9A XCL1 XCL2 XCR1 XIAP XK XPR1
